Paper: PMC8470064
Source: Rummagene, which extracts columns of genes from supplementary tables. Genes are given as human symbols even where the study used another organism, and not in the table's order.

Column: healthcare-09-01114.nxml--Unnamed_0
Caption: 2.3. For the CK threat model, we use the definition mentioned in Section 2.2. **Table 2**  Privacy and security feature comparison resultFeatureSP1SP2SP3SP4SP5PP1PP2
Genes (5): SP1 SP2 SP3 SP4 SP5
